Paper: PMC4710677
Source: Rummagene, which extracts columns of genes from supplementary tables. Genes are given as human symbols even where the study used another organism, and not in the table's order.

Column: emss-66154.nxml-Extended_Data_Table_1-Unnamed_0
Caption: in common, all present on a region of chicken chromosome 10 (Figure 1c and **Extended Data Table 1**)  Genes common between the avian influenza polymerase positive radiation hybrid cellsMicroarray analysis of RNA extracted from RH clones revealed the expression of chicken genes. The gene list from Venn1 shows common genes between the P1 positive hybrid clones when compared to Parent Wg3h hamster cells. The gene list from Venn2 shows common genes between P12 positive hybrid clones when compared to parent and 365P1 (positive RH clone) vs 365P12 (reverted RH clone). This analysis accompanies the microarray analysis Venn diagrams Figure 1b and cVenn 1CCDC77WNK1KDM5AMAP2K1ZWILCHPIAS1FEM1BGLCEKIF23SPG11TIPINRPL4CLN6ANP32AMORF4L1EIF3JCASC4BLMNUB1UnannotatedRBM33WDR48PAXIP1HPRT1DDX26BSLC9A6HTATSF1LOC422249FAM122BMOSPD1MMGT1MIR1726LOC430470Venn 2
Genes (29): ANP32A BLM CCDC77 CLN6 EIF3J FEM1B GLCE GOLM2 HPRT1 HTATSF1 INTS6L KDM5A KIF23 MAP2K1 MMGT1 MORF4L1 MOSPD1 NUB1 PABIR2 PAXIP1 PIAS1 RBM33 RPL4 SLC9A6 SPG11 TIPIN WDR48 WNK1 ZWILCH
